Paper: PMC8273538
Gene lists read by software from the paper's tables and supplementary files (Rummagene). Names were converted to human gene symbols, whatever the organism studied; row order is not kept.

Column: fonc-11-689833.nxml--Gene_s_in_or_near_the_DMR
Caption: of DMRs near the genes of interest was respectively thirteen, two, and one ( **Table 4**)  GOI close to significant DMRs elicited by the pairwise comparison between each malformed sample and the corresponding control tissueHOXA3CTNNA1CTSZNR2F2GPR37L1IGF2BP1TGFB1I1HOXC6TSPAN32S100A13BRD2HOXB1SMAD6FOXP1HOXD3–HOXD4
Genes (14): BRD2 CTNNA1 CTSZ FOXP1 GPR37L1 HOXA3 HOXB1 HOXC6 IGF2BP1 NR2F2 S100A13 SMAD6 TGFB1I1 TSPAN32
